Paper: PMC7820673
Source: Rummagene, which extracts columns of genes from supplementary tables. Genes are given as human symbols even where the study used another organism, and not in the table's order.

Column: fonc-10-607047.nxml--Gene
Caption: methylation regulatory proteins (including methyltransferase, demethylase, and binding protein) from the 23 articles ( **Table 1**)  The information of the 32 DNA methylation regulatory proteinsDNMT3ADNMT3BDNMT3LDNMT1DMAP1SUV39H1MECP2MBD1MBD2MBD3MBD4SETDB1MGMTTET1TET2TET3JMJD6KDM3AKDM5CKDM1AKDM5BKDM5AKDM5DKDM3BKDM4AKDM4BKDM4CKDM4DKDM6AKDM6BKDM2AKDM2B
Genes (32): TET3 MGMT KDM6B SUV39H1 SETDB1 KDM2B DNMT3B DNMT3L MBD3 KDM5B JMJD6 KDM4C KDM5D KDM2A DMAP1 MBD4 KDM3A TET1 KDM1A DNMT1 KDM5C KDM3B MBD2 MBD1 TET2 DNMT3A KDM4B KDM4A KDM6A KDM4D KDM5A MECP2
